Paper: PMC11615367
Gene lists read by software from the paper's tables and supplementary files (Rummagene). Names were converted to human gene symbols, whatever the organism studied; row order is not kept.

Column: 41467_2024_54894_MOESM4_ESM.xlsx-Fig_S34a-Unnamed_0
Genes (5): BMP2 RUNX2 SPP1 SP7 ALPL
